Gene lists read by software from the paper's tables and supplementary files (Rummagene). Names were converted to human gene symbols, whatever the organism studied; row order is not kept.

Genes (7): ATP5PF F2 F3 F5 F7 F8 F9
Column: mmc1.docx-1-CT_Table_Index_1
Caption: Supplementary data 1

Paper: PMC10772372
